Paper: PMC9435747
Gene lists read by software from the paper's tables and supplementary files (Rummagene). Names were converted to human gene symbols, whatever the organism studied; row order is not kept.

Column: supp_gr.276550.122_Supplemental_Tables.xlsx-Table_S17-Unnamed_2
Caption: Supplemental Material
Genes (41): CLDN14, DPYD, NRXN1, ATPAF1, OSBPL9, ST6GAL1, SLMAP, ZFYVE9, OXR1, WIF1, ANO3, ELMO1, PLXDC2, IQSEC3, ABCB4, ERC2, CCT6A, OLA1, UBXN2B, ANKHD1, EPS15, CTNNA1, EXT1, DNAJC18, APPL2, SYNDIG1, RBM19, NPAS3, HPSE2, RASGRF1, TASP1, CNNM2, FOXP2, IL1RAP, KIAA1217, STARD13, LDB2, TMCC3, PRELID2, SLIT3, PSD2

Column: supp_gr.276550.122_Supplemental_Tables.xlsx-Table_S18-Unnamed_2
Caption: Supplemental Material
Genes (52): EEPD1, OSTN, DCAF16, PPFIBP1, HMGA2, TRAM1L1, ADGRV1, RNF217, ZNF613, NDST4, NCAPG, SIRT1, NUDCD3, PAG1, FOXA2, GHSR, TMTC2, KIT, IL5, GBP6, MYH1, PLIN2, GBP5, RUNDC3B, CSPP1, MROH9, LAP3, MYH4, IRF1, KDM5A, SCAPER, RAD50, APPL2, EPRS1, ARRDC3, KLHL1, ZNF704, SLC24A2, ACSS1, CSN1S1, ESR1, FGD6, ZNF614, NCKAP5, MYH9, COPA, LCORL, WIF1, REP15, KITLG, SYK, NPC1L1

Column: supp_gr.276550.122_Supplemental_Tables.xlsx-Table_S19-Unnamed_6
Caption: Supplemental Material
Genes (9): DTNA, PLCB4, GLRA3, SASS6, ATPAF1, ENTREP2, LRRTM4, APPL2, NUP214

Column: supp_gr.276550.122_Supplemental_Tables.xlsx-Table_S21-Table_S21_Primer_information_used_for_deletion_validation
Caption: Supplemental Material
Genes (5): DIO3, ACKR2, DIO2, MAB21L3, UBA7
